Paper: PMC9886283 (part 213 of 238)
Gene lists read by software from the paper's tables and supplementary files (Rummagene). Names were converted to human gene symbols, whatever the organism studied; row order is not kept.

Column: Table1.XLSX-target_module_dn_symbol-Unnamed_176
Caption: Click here for additional data file
Genes (2476): A2M AAR2 AARS1 AATF ABCA3 ABCA7 ABCB7 ABCC10 ABCD2 ABCF3 ABCG4 ABHD2 ABHD5 ABHD6 ABL1 ABRAXAS2 ACACA ACADS ACAT2 ACBD3 ACOT9 ACSL6 ACTB ACTL6B ACTMAP ACTR5 ACVRL1 ADAM10 ADAM11 ADAM17 ADAM30 ADAMTS1 ADAMTS2 ADAMTS9 ADAMTSL4 ADAP1 ADAP2 ADARB2 ADGRA2 ADGRB2 ADGRE5 ADGRG1 ADH5 ADI1 ADM ADM2 ADO ADPRH ADTRP AFAP1 AFDN AFF1 AFG3L2 AFTPH AGBL2 AGER AGFG1 AGO4 AGPAT5 AHCYL1 AHI1 AK1 AK4 AK5 AKAP10 AKAP13 AKAP5 AKR1B1 AKTIP ALAS1 ALCAM ALDH18A1 ALDH3B2 ALDH7A1 ALDH9A1 ALDOA ALKBH4 ALOX12 ALOX15B ALOXE3 AMD1 ANAPC13 ANAPC5 ANGPT2 ANGPTL2 ANK2 ANKEF1 ANKRD1 ANKRD17 ANKRD2 ANO2 ANO3 ANP32A ANP32B ANP32E ANXA2 ANXA4 ANXA5 ANXA6 ANXA7 ANXA9 AOC3 AP2B1 AP4E1 AP5Z1 APAF1 APEX1 APIP APMAP APOBEC2 APOBR APPL1 APTX ARF1 ARF4 ARF6 ARFIP2 ARG2 ARHGAP11A ARHGAP19 ARHGAP22 ARHGAP24 ARHGAP25 ARHGAP29 ARHGAP32 ARHGDIA ARHGEF10L ARHGEF17 ARHGEF2 ARHGEF26 ARIH1 ARL1 ARL6IP1 ARL6IP4 ARL6IP5 ARMCX6 ARMH3 ARNT2 ARPC1A ARPC3 ARPC5 ARPP21 ARVCF ASAP1 ASCC1 ASCC3 ASH2L ASIC3 ASL ASPHD1 ASS1 ASXL2 ATF1 ATG12 ATG3 ATG7 ATMIN ATOX1 ATP11B ATP1A1 ATP2B1 ATP5F1B ATP5F1E ATP5IF1 ATP5MC1 ATP5MC2 ATP5MF ATP5PD ATP5PO ATP6AP2 ATP6V0A2 ATP6V0B ATP6V0E1 ATP6V1C1 ATP6V1E1 ATP6V1G1 ATP9A ATPAF2 ATRAID ATRNL1 ATRX ATXN1 ATXN2 AURKA AURKAIP1 AURKB AVPR1A AXL B2M B3GAT1 B3GNT3 B4GAT1 B9D2 BABAM2 BAG3 BAIAP2 BANF1 BARD1 BASP1 BATF BAZ1A BAZ1B BBIP1 BBS10 BBS9 BCKDK BCL11A BCL11B BCL2L11 BCL7A BCL7B BCLAF1 BECN1 BEND5 BGN BICRA BIRC5 BLVRA BLVRB BMP1 BMP5 BMPR2 BMS1 BNIP3L BOP1 BORA BPGM BPHL BRAP BRD8 BRPF1 BRSK2 BTBD8 BUB1B BUB3 BUD23 BYSL C11orf58 C11orf68 C1QBP C1RL C1orf21 C2 C2CD2 C2CD5 C2orf72 C3orf18 C8orf33 CA4 CA5B CACNA1C CACNA2D3 CACNB1 CACNB3 CACNG2 CACTIN CAD CADM3 CALML4 CAMK1 CAMK4 CAMSAP2 CAMTA2 CANT1 CAPN11 CAPNS1 CARD14 CARHSP1 CASC3 CASP5 CASP6 CASP7 CASQ1 CASS4 CAV1 CAVIN2 CBFB CBY1 CCDC106 CCDC177 CCDC28B CCDC47 CCDC59 CCDC81 CCDC85B CCDC86 CCDC93 CCL4 CCL5 CCN1 CCN4 CCNA2 CCNB1 CCNB2 CCNF CCNJ CCRL2 CCT2 CCT3 CCT4 CCT5 CCT6B CCT7 CCT8 CD151 CD160 CD180 CD209 CD226 CD300A CD300C CD320 CD34 CD36 CD44 CD52 CD59 CD79B CD81 CD93 CDADC1 CDC123 CDC14A CDC20 CDC25A CDC25B CDC25C CDC37L1 CDC42BPA CDC45 CDC5L CDC7 CDCA3 CDCA4 CDCA8 CDH11 CDH22 CDH3 CDIP1 CDK1 CDK18 CDK2 CDK2AP1 CDK4 CDK5R2 CDK6 CDK7 CDKN3 CDO1 CDT1 CDV3 CEBPD CELF2 CELSR3 CEMIP2 CENPN CENPQ CEP112 CEP135 CEP152 CEP192 CEP295 CEP43 CEP70 CEP76 CERS4 CERT1 CETN3 CFAP410 CFAP44 CFAP74 CFP CHAF1A CHD4 CHD5 CHD8 CHEK2 CHKB CHMP1B CHMP4A CHMP7 CHORDC1 CHRNB1 CHST11 CHTOP CIAPIN1 CIDEC CIRSR CITED2 CKAP2 CKAP4 CLCC1 CLCF1 CLCN6 CLDN4 CLDND1 CLEC2B CLEC4A CLEC7A CLIC1 CLIC4 CLN6 CLSTN2 CLTA CLTB CLTC CLUH CMAS CMC2 CMPK1 CNIH1 CNIH4 CNN1 CNNM4 CNOT7 CNOT9 CNP CNTN2 COBLL1 COG4 COIL COL4A4 COL4A5 COL5A1 COL6A1 COL6A3 COL8A2 COLGALT1 COLQ COMMD4 COPS2 COPS6 COPS7A COPS7B COPZ1 COQ2 COQ4 COQ6 COQ8A COQ9 COX10 COX11 COX17 COX4I1 COX6B1 COX8A CPLX2 CPNE6 CPQ CPSF4 CPSF6 CPSF7 CPT2 CPTP CRB1 CREB5 CREBL2 CRIM1 CRLF3 CROCC CSDC2 CSE1L CSK CSNK1A1 CSNK1E CSNK1G1 CSNK1G2 CSPG4 CSTB CSTF2T CTC1 CTF1 CTNNAL1 CTNNBL1 CTNND1 CTPS1 CTR9 CTRL CTSS CTSW CUEDC2 CUL2 CUL4B CUTC CX3CL1 CX3CR1 CXADR CXCL10 CXCR4 CXCR6 CYBA CYBB CYC1 CYCS CYFIP2 CYP2C9 CYP2D6 CYP51A1 CYP7B1 CYTH1 CYTH2 DACH1 DALRD3 DARS1 DBR1 DCAF1 DCAF11 DCK DCLK1 DCLRE1A DCP1A DCP2 DCPH1 DCUN1D1 DCX DCXR DDAH1 DDAH2 DDB1 DDX18 DDX24 DDX25 DDX39A DDX46 DDX49 DDX50 DDX54 DDX56 DEDD DEK DENND1B DENND2B DENND4C DEPDC5 DEPP1 DGAT1 DGCR8 DGKQ DHCR24 DHFR DHODH DHRS7 DHX15 DHX16 DHX32 DHX35 DIAPH2 DICER1 DIMT1 DIO3 DIP2A DIS3 DKC1 DKK1 DKK3 DLD DLG2 DLGAP5 DMPK DMXL1 DNA2 DNAH17 DNAH6 DNAJA1 DNAJA3 DNAJB1 DNAJB12 DNAJB6 DNAJC1 DNAJC15 DNAJC2 DNAJC8 DNAJC9 DNASE1L1 DNMT3A DNPH1 DOCK10 DOCK4 DOCK5 DOCK6 DOCK9 DOLK DONSON DOP1B DPAGT1 DPM2 DPM3 DPYSL2 DRAP1 DRC11 DRC3 DRICH1 DST DTL DTWD1 DTYMK DUS1L DUS2 DUSP1 DUSP11 DUSP4 DUT DVL3 DYNC1I1 DYNC1I2 DYNLL1 DYNLT3 DYRK1B DYSF E2F1 E2F4 EAPP EBAG9 EBI3 EBLN2 ECH1 ECHDC3 EDEM1 EDEM2 EDN1 EED EEF1A1 EEF1A2 EEF1B2 EEF1D EEF1E1 EEF2 EFCAB14 EFHD2 EFS EGLN3 EHBP1 EHBP1L1 EIF1 EIF2B2 EIF2B4 EIF2D EIF2S3 EIF3B EIF3F EIF3H EIF3L EIF4A1 EIF4B EIF4EBP1 EIF4G2 EIF5 ELAVL1 ELAVL4 ELMO3 ELOB ELOVL2 EMC1 EMC7 EMC8 ENAH ENDOG ENDOU ENOPH1 ENTPD7 ENTR1 ENTREP2 EOGT EOLA2 EPB41L2 EPB41L4A EPHA4 EPHA5 EPHB4 EPHB6 EPPK1 EPS8 EPS8L1 ERBB2 ERCC2 ERGIC2 ERH ERICH1 ERN1 ERO1A ERO1B ESPL1 ESRRA ESYT1 ETF1 ETFB ETHE1 ETNK2 ETV1 ETV3 ETV5 EVI2A EVL EXO1 EXOC2 EXOSC8 EXT1 EXT2 EXTL3 EYA3 F12 F13A1 F3 FABP5 FABP6 FAF1 FAH FAHD2A FAM120A FAM131A FAM131B FAM193A FAM216A FAM50A FAM53C FANCG FANCI FANCL FARS2 FAS FASTKD4 FASTKD5 FAU FAXDC2 FBXL14 FBXL18 FBXL5 FBXO2 FBXO3 FBXO38 FBXO41 FBXO7 FCER1G FCN3 FDX1 FEN1 FERMT2 FERRY3 FFAR3 FGD1 FGF12 FGF14 FGF5 FGF7 FGFBP1 FGR FH FIBP FILIP1L FIRRM FIS1 FJX1 FKBP1A FKBP3 FKRP FLCN FLNC FLOT2 FLT1 FMO1 FMO3 FN3KRP FNBP1 FOXC2 FOXG1 FOXO4 FOXP3 FOXRED2 FPR3 FRS2 FSD1 FSTL1 FTH1 FTL FUT1 FUZ FXR2 FXYD5 FXYD6 G3BP1 G6PC3 G6PD GAA GABRA2 GABRB1 GABRG2 GADD45GIP1 GAGE1 GAK GAL3ST4 GALNT11 GALNT14 GANAB GAP43 GAR1 GATA2 GATAD2A GATD3 GBP1 GCFC2 GCK GCKR GDAP1 GDAP2 GDF15 GDI2 GDPD2 GEMIN4 GET1 GFOD2 GFUS GGCX GHITM GID8 GINS1 GINS3 GINS4 GIT1 GJA1 GJA5 GJC2 GLI3 GLRX GLUD2 GLYAT GMDS GMEB1 GMFG GMPPA GMPR2 GNA12 GNAI2 GNAS GNB2 GNG10 GNG13 GNL3L GNLY GNPDA1 GNRH1 GOLT1B GOT1 GPAA1 GPATCH8 GPN1 GPN3 GPR132 GPR162 GPR37 GPR39 GPR4 GPR63 GPR87 GPRASP3 GPSM3 GPX2 GPX4 GRAP GRAP2 GRB7 GRIK1 GRIN1 GRK4 GRPEL1 GRWD1 GSAP GSDMB GSDME GSK3A GSR GSS GSTM4 GSTP1 GTF2A2 GTF2H5 GTPBP2 GTPBP8 GTSE1 GUF1 GYPC GYS1 H2AC25 H2AC8 H2AZ1 H2BC21 H3-3B HABP4 HACD3 HADH HAL HARS2 HAT1 HAUS4 HBB HCFC1R1 HDAC1 HDAC2 HDAC5 HECA HGD HHEX HIC1 HIF1AN HINFP HJURP HLA-C HLA-DPA1 HLA-DQA1 HLA-F HLTF HMG20A HMG20B HMGCL HMGCS1 HMGN1 HMGN2 HMGN4 HMMR HMOX1 HNRNPA2B1 HNRNPA3 HNRNPAB HNRNPDL HNRNPF HNRNPH3 HNRNPR HOOK1 HOXA10 HOXA2 HOXB5 HOXB7 HOXC8 HPCA HPS1 HPS5 HR HRAS HSD17B10 HSD17B12 HSD17B6 HSD17B8 HSF2 HSF4 HSP90AA1 HSPA14 HSPA1A HSPA5 HSPA8 HSPB1 HSPB3 HSPB6 HSPB7 HSPBP1 HTATSF1 HTR1E HTR2B HTT HYAL2 IARS1 IARS2 IBTK ICAM3 ICAM4 ICAM5 ICE1 ICOSLG ID1 ID4 IDH3B IDI1 IER3 IFNAR1 IFNAR2 IFRD2 IFT46 IFT52 IGBP1 IGF2BP3 IGF2R IGFBP2 IL10 IL13RA2 IL16 IL18RAP IL20RA IL24 IL2RB IL32 IL36R IL6 ILK IMP3 IMPA1 IMPDH1 IMPDH2 ING1 ING4 INPP1 INPP4A INPP5D INSM1 INTS13 IQGAP2 IQSEC2 IRAK4 ISCU ISG20L2 ITCH ITGA2 ITGAM ITGB1BP1 ITGB1BP2 ITGB2 ITGB3BP ITGB5 ITIH5 ITPKB ITPR3 ITPRID2 IZUMO4 JADE1 JAG1 JAK3 JPT1 JUN JUP KANSL1L KANSL2 KARS1 KBTBD11 KCNA1 KCNC1 KCNC4 KCND1 KCNIP1 KCNIP2 KCNJ2 KCNJ3 KCNJ6 KCNK3 KCNMA1 KCNMB2 KCNMB3 KCNV1 KCTD17 KCTD2 KCTD5 KCTD7 KDM3B KDM4D KDM8 KDR KDSR KHDRBS1 KHDRBS3 KIAA0319 KIAA0586 KIF14 KIF17 KIF18A KIF18B KIF1A KIF1C KIF20A KIF2C KIF3C KIF4A KIFC1 KIN KIRREL1 KITLG KLC2 KLF3 KLF6 KLF8 KLHDC8A KLHL29 KLHL9 KLK6 KLK7 KLKB1 KLRD1 KLRF1 KNL1 KPNA2 KPNB1 KPTN KREMEN2 KRT18 KRT23 KRT32 KRT37 KRT5 KRT7 KRT8 LAMA5 LAMC1 LAMP2 LAMP5 LAMTOR5 LANCL1 LAP3 LAPTM4B LARP4 LBP LBR LCOR LDAH LDB2 LDHB LDOC1 LEMD3 LGALS1 LGALS3 LGALS4 LGI1 LHFPL2 LHPP LIG1 LILRA4 LIMCH1 LIMS1 LIN37 LIPA LLGL1 LLGL2 LMAN2L LMNB1 LMNB2 LMO3 LMO4 LMTK2 LONP1 LONRF3 LOX LPAR1 LPAR6 LPCAT3 LPCAT4 LPGAT1 LRIG2 LRP12 LRP2 LRRC17 LRRC49 LRRC59 LRRK1 LRRN3 LSG1 LSM1 LSM4 LSM5 LSM7 LSM8 LSS LST1 LTBP4 LUZP1 LY6D LY6G6C LYPD3 LYPLA1 LYRM1 LYRM4 LYVE1 LZTFL1 LZTS3 MAB21L4 MACROD1 MAFF MAGED1 MAGEH1 MAGI2 MAGOHB MAN1A1 MAN2A1 MAN2B2 MAN2C1 MANBA MANEA MAOA MAP1LC3B MAP2K2 MAP2K3 MAP3K2 MAPK11 MAPK8 MAPK8IP1 MAPK8IP2 MAPKAPK2 MAPKAPK3 MAPRE2 MAPRE3 MAST3 MAU2 MBTD1 MCM2 MCM3 MCM4 MCM6 MCPH1 MCTP2 MDH2 ME2 MEAF6 MED1 MED13 MED15 MED24 MEGF9 MET METRN METTL3 METTL5 METTL9 MEX3D MFAP1 MFAP3 MFNG MGAT2 MGAT3 MGLL MGMT MGRN1 MGST2 MICAL3 MICALL1 MID2 MKI67 MKLN1 MLEC MLF1 MLF2 MLH1 MLLT11 MLST8 MLX MMP2 MMP27 MMRN2 MOAP1 MOB3B MOG MORC2 MORF4L2 MOXD1 MPI MPP2 MPPE1 MPZL1 MR1 MREG MRPL11 MRPL12 MRPL17 MRPL2 MRPL20 MRPL22 MRPL42 MRPL46 MRPL58 MRPS11 MRPS12 MRPS16 MRPS2 MRPS30 MRPS34 MRPS35 MSH6 MSL2 MSR1 MSRB2 MST1 MTCH2 MTERF4 MTHFD1 MTHFD2 MTHFSD MTIF2 MTMR2 MTMR4 MTNAP1 MTO1 MTREX MTRF1 MTSS2 MUC5B MUTYH MYBL2 MYC MYCBP MYDGF MYF5 MYG1 MYH10 MYH7B MYLK3 MYO16 MYO1D MYO1E MYO1F MYO5A MYOM1 MYOM2 MYOT MZT2A N4BP2L1 N4BP3 NAA15 NAA40 NAA50 NAAA NAE1 NAIP NALF1 NALF2 NANS NAP1L2 NAP1L4 NAPG NAT10 NAV2 NBEA NBEAL2 NBN NBR1 NCALD NCAPD2 NCAPG NCAPG2 NCAPH NCAPH2 NCBP3 NCDN NCLN NCR3 NCSTN NDC80 NDE1 NDNF NDST3 NDUFA3 NDUFAF3 NDUFB1 NDUFB11 NDUFB3 NDUFB7 NDUFC1 NDUFS1 NDUFS6 NDUFS8 NDUFV1 NEB NECAB2 NEK2 NEK4 NEK9 NELFB NELFCD NELFE NENF NES NET1 NEU3 NEURL1 NFASC NFATC4 NFIB NFIL3 NFIX NFU1 NGDN NHERF2 NIBAN1 NIF3L1 NIPA2 NIPAL2 NIPSNAP1 NIPSNAP2 NIT1 NIT2 NKAPD1 NKIRAS2 NKX3-1 NLE1 NLRP1 NLRP2 NLRX1 NME3 NMI NOC3L NOCT NOL11 NOL3 NONO NOP14 NOP56 NPC2 NPEPL1 NPIPB3 NPL NPLOC4 NPM1 NPM3 NPTX1 NPY NR1H3 NR2C2 NRCAM NRDC NRF1 NRGN NRIP2 NSDHL NSF NSG2 NSMCE4A NSMF NT5DC2 NT5DC3 NT5M NUBPL NUCB2 NUCKS1 NUDC NUDCD3 NUDT15 NUP160 NUP188 NUP205 NUP210 NUP37 NUP43 NUP54 NUP62 NUP85 NUP88 NUPR1 NUSAP1 NXF3 NXPH3 NXPH4 OAT ODC1 ODF2 OGFOD2 OGFR OMG OPN3 OR12D2 OR12D3 ORM1 OSBP2 OSBPL11 OSBPL1A OSGIN2 OTUB2 OVOL1 OXA1L OXLD1 OXSR1 OXTR P2RY10 P3H4 P4HA1 PA2G4 PACC1 PACS1 PAFAH1B3 PAK3 PAK4 PALS1 PANX1 PARD3 PARN PARP11 PARP16 PARP2 PATJ PATZ1 PAX5 PAX6 PBK PBX2 PCBP1 PCBP4 PCCB PCDH1 PCDH8 PCDHA9 PCLAF PCLO PCMT1 PCNA PCYOX1L PCYT1B PDCD1LG2 PDCD6 PDE3A PDE5A PDE6B PDE8B PDGFRA PDGFRL PDHB PDIA4 PDIA5 PDK2 PDPK1 PDSS2 PDXDC1 PDXK PDZD8 PDZRN4 PEA15 PEBP1 PEF1 PEG10 PERP PEX2 PEX26 PFAS PFDN2 PFDN4 PFKFB2 PFKL PFKP PFN1 PFN2 PGAM1 PGAP3 PGLYRP4 PGM5 PGRMC1 PHB1 PHB2 PHC3 PHF8 PHTF2 PI4K2A PIGC PIGL PIGN PIGQ PIK3C2B PIK3C2G PIK3CA PIK3R3 PIK3R4 PIM1 PIN1 PIR PLA2G12A PLA2G2A PLA2G4A PLAA PLAAT1 PLAAT3 PLAC8 PLCB1 PLCB3 PLCH1 PLCL2 PLD1 PLEC PLEK PLEK2 PLEKHA5 PLEKHA6 PLEKHH3 PLEKHM1 PLK1 PLK4 PLN PLOD3 PLPP1 PLPP2 PLPP3 PLVAP PLXNB3 PMF1 PMM1 PMM2 PMPCA PMS1 PNMA1 PNPLA2 PNPLA4 PNPLA6 PNPO PNRC1 PODXL POGZ POLA1 POLD1 POLD2 POLE2 POLE3 POLL POLM POLR1C POLR1D POLR1E POLR2A POLR2B POLR2D POLR2G POLR2H POLR2J POLR2K POLR3K PON3 POP1 POP5 POU3F3 PPA2 PPARGC1A PPAT PPFIA3 PPIA PPIC PPIH PPIP5K1 PPM1B PPP1CA PPP1CC PPP1R13B PPP1R1A PPP1R3A PPP1R8 PPP1R9A PPP2R2A PPP2R5E PPP3CB PPP3CC PPP4R2 PPP6C PPP6R3 PPT1 PRAMEF10 PRDM4 PRDX1 PRDX6 PRELID3B PRELP PREPL PRICKLE3 PRKAB2 PRKACA PRKAG1 PRKAR2A PRKCG PRKCZ PRKX PRMT1 PRMT2 PRMT5 PRPF19 PRPF4 PRPH2 PRR36 PRR5 PRRC1 PRSS12 PRSS16 PRSS53 PRUNE1 PSEN1 PSKH1 PSMA4 PSMA7 PSMB2 PSMB3 PSMB4 PSMB5 PSMC1 PSMD1 PSMD10 PSMD14 PSMD3 PSMD4 PSMD5 PSMD8 PSME1 PSME2 PSME3 PSMG1 PSMG2 PSORS1C2 PSRC1 PSTPIP1 PTCH2 PTDSS1 PTER PTGDR PTGDS PTGIS PTMS PTN PTOV1 PTP4A1 PTP4A2 PTPN12 PTPN2 PTPN22 PTPN9 PTPRA PTPRB PTPRH PTPRK PTPRT PTTG1 PUF60 PUM2 PWP1 PXDN PXN PYCR1 PYROXD1 QDPR R3HDM1 R3HDM2 RAB11A RAB14 RAB22A RAB23 RAB26 RAB36 RAB38 RAB3B RAB3D RAB40B RAB5A RAB5C RAB5IF RABEP2 RACGAP1 RAD23A RALGAPA1 RAMP1 RAMP2 RANBP2 RAP1B RASL11B RASSF4 RBBP4 RBM10 RBM15 RBM28 RBM38 RBM42 RBMS1 RCN1 RDH11 REEP4 REEP5 RELN REM1 RENBP REPIN1 REST RETREG2 RETREG3 REV1 REV3L RFC1 RFC3 RFC4 RFK RFX5 RGCC RGS11 RGS9 RHBDL1 RHOA RHOB RHOT1 RIC8B RIF1 RIOK3 RIPK2 RMI1 RNASE1 RNASEH1 RNASEH2A RNF10 RNF114 RNF13 RNF146 RNF170 RNF41 ROM1 ROR2 RORC RP2 RPA1 RPA2 RPE RPGRIP1L RPH3AL RPIA RPL11 RPL13A RPL19 RPL23A RPL24 RPL26L1 RPL28 RPL30 RPL31 RPL32 RPL34 RPL36 RPL36AL RPL37A RPL38 RPL4 RPL41 RPL7A RPLP0 RPLP2 RPN1 RPP38 RPS12 RPS13 RPS14 RPS15A RPS16 RPS19 RPS2 RPS21 RPS23 RPS27A RPS27L RPS29 RPS3A RPS4X RPS4Y1 RPS6KA6 RPS7 RPS8 RRAGA RRAGD RRM2 RRP1 RSAD1 RSL1D1 RSRC1 RSRC2 RTF2 RTP4 RTRAF RUBCNL RUSC2 RUVBL2 RWDD1 RWDD2A RYR3 S100A12 S100A4 S100A6 SAC3D1 SACK1E SACM1L SACS SAMD14 SAMD4A SAP30BP SART1 SAV1 SBF1 SCAMP5 SCEL SCG3 SCGB1D2 SCLY SCML1 SCN4A SCN7A SCNN1B SCNN1D SCP2 SCRG1 SCRIB SCUBE2 SCYL2 SDAD1 SDC4 SDHB SEC11A SEC13 SEC14L5 SEC16A SEC23IP SEC24A SEC61A1 SEH1L SELE SELENBP1 SEMA3B SEMA5A SEMA6B SENP3 SENP6 SENP7 SEPHS1 SERBP1 SERINC3 SERPINA1 SERPINE2 SET SETD1B SETD3 SETD6 SEZ6L SF3A1 SF3B1 SF3B2 SF3B3 SFI1 SFPQ SFXN1 SGK1 SGPL1 SGTA SH2B1 SH2D3A SH3BGR SH3BP4 SH3GL2 SH3TC2 SHANK2 SHARPIN SHB SHC1 SHFL SHLD2 SHMT1 SHOC2 SHQ1 SHTN1 SIN3B SIRT1 SIRT3 SKP1 SLAMF8 SLBP SLC12A4 SLC12A5 SLC12A9 SLC16A2 SLC17A5 SLC17A9 SLC19A1 SLC19A2 SLC20A1 SLC22A3 SLC25A10 SLC25A11 SLC25A12 SLC25A15 SLC25A17 SLC25A3 SLC25A38 SLC25A44 SLC25A6 SLC27A3 SLC27A6 SLC29A2 SLC2A1 SLC2A4RG SLC35B1 SLC35C1 SLC35D1 SLC35F6 SLC35H1 SLC38A12 SLC39A6 SLC43A3 SLC50A1 SLC6A1 SLC6A8 SLC7A1 SLC8A1 SLC9A7 SLCO1A2 SLCO1C1 SLIRP SLK SMAD2 SMAD4 SMARCA4 SMARCC1 SMARCD1 SMARCE1 SMC2 SMC4 SMC6 SMNDC1 SMPDL3A SMS SMYD2 SNAPC1 SNAPC4 SNF8 SNRNP200 SNRNP25 SNRNP40 SNRPD1 SNRPD3 SNRPE SNRPF SNRPN SNU13 SNW1 SNX3 SNX6 SNX7 SOAT1 SON SORD SORL1 SOX13 SOX15 SOX18 SOX3 SOX4 SPAG5 SPAG7 SPATA2L SPATS2 SPATS2L SPC25 SPCS1 SPCS3 SPDL1 SPEG SPOCK1 SPOP SPR SPRING1 SPRY1 SPTAN1 SPTBN5 SPTSSA SREBF1 SRGAP2 SRGAP3 SRI SRM SRP54 SRP72 SRPRB SRPX2 SRR SRRD SRRM2 SRSF3 SRSF6 SSBP1 SSBP3 SSH1 SSNA1 SSPN SSX7 ST3GAL2 ST6GALNAC4 ST8SIA3 STAMBP STAP1 STARD8 STC1 STIP1 STK24 STK25 STMN1 STON1 STRN STUB1 STUM STX16 SUB1 SUCLG1 SUCLG2 SUCO SULF1 SUMO1 SUN2 SUPT16H SUPT20H SUPV3L1 SUV39H1 SUZ12 SVEP1 SYF2 SYN1 SYNCRIP SYNE1 SYNGR1 SYPL1 SYT11 SYT5 SZT2 TACC3 TADA3 TAF1 TAF10 TAF1A TAF1B TAF1C TAF5 TAF6L TAF9 TALDO1 TAPBP TARBP1 TARBP2 TATDN2 TAX1BP1 TAX1BP3 TBC1D13 TBC1D17 TBC1D4 TBC1D8 TBC1D8B TBCA TBCB TBKBP1 TBL1XR1 TBP TCEA2 TCEAL2 TCEAL4 TCERG1 TCF7L1 TCN1 TCP11L1 TCTN3 TDG TDP1 TDP2 TECR TEDC2 TEF TEFM TENT4A TESC TEX2 TFB1M TFDP1 TFDP2 TFEC TFPI TGFB1I1 TGM1 TGM2 THAP1 THAP3 THBD THOC6 THOC7 THY1 TIMCC TIMELESS TIMM13 TIMM23 TIMM9 TIMP2 TLCD3A TLE4 TLN2 TLR6 TLR7 TM4SF1 TM6SF1 TM9SF2 TM9SF3 TMBIM1 TMBIM6 TMCO1 TMED10 TMED3 TMEM106C TMEM109 TMEM11 TMEM127 TMEM144 TMEM158 TMEM165 TMEM168 TMEM176A TMEM176B TMEM184B TMEM187 TMEM231 TMEM258 TMEM35A TMEM39B TMEM40 TMEM45A TMEM50A TMEM59 TMEM62 TMEM70 TMEM74B TMEM97 TMPO TMX1 TMX2 TNFRSF10B TNFRSF10D TNFRSF11A TNFRSF21 TNFRSF4 TNFSF14 TNIP1 TNN TNNI3 TNPO1 TNPO2 TNS1 TOM1L2 TOMM20 TOMM22 TOMM40 TOP2A TOP2B TP53 TP53AIP1 TPI1 TPM1 TPP1 TPR TRAF3IP3 TRAF4 TRAK2 TRAM1 TRAM2 TRAPPC10 TRAPPC11 TRAPPC6A TREM2 TREX2 TRIAP1 TRIB3 TRIM13 TRIM14 TRIM23 TRIM27 TRIM3 TRIM66 TRIP11 TRMT1 TRMT112 TRMT1L TRMU TRO TRPC1 TRPM1 TRPV2 TRRAP TSHZ2 TSKS TSNAXIP1 TSPAN13 TSPAN14 TSPAN2 TSPAN32 TSPAN5 TSR1 TSR2 TTC28 TTF1 TTI2 TUBA1A TUBA1B TUBB TUBB3 TUBB4A TUBD1 TUBG1 TUBGCP2 TUG1 TUSC2 TXK TXLNA TXNL4A TXNRD2 TYK2 TYMS TYRO3 TZMP1 U2AF1 UAP1 UBA1 UBA2 UBA52 UBA7 UBAP2 UBE2B UBE2C UBE2D1 UBE2D4 UBE2I UBE2L6 UBE2M UBE3A UBE3C UBL4A UBL5 UBR7 UCHL3 UCHL5 UEVLD UGCG UGDH UIMC1 ULK1 UMPS UNC13A UNC5B UPF2 UPF3A UPF3B UQCC1 UQCR10 UQCRC1 UQCRQ UROS USH1C USP1 USP2 USP22 USP49 USP7 UTP11 UTP14A UTP20 UTP3 UVRAG UXS1 VAMP3 VANGL1 VAPA VARS1 VAT1 VBP1 VCL VCP VCPIP1 VDAC1 VDR VEGFA VEGFB VEZF1 VKORC1 VOPP1 VPS28 VPS35 VPS39 VPS4A VPS9D1 VRK1 WASHC4 WBP11 WBP4 WDR1 WDR18 WDR59 WDR70 WDR82 WIPF2 WIPI1 WIPI2 WNT6 WNT7A WWC2 WWP2 XAB2 XAF1 XCL1 XDH XK XPO6 XPOT YAP1 YARS1 YBX3 YES1 YIF1A YIPF2 YIPF4 YPEL5 YRDC YTHDF2 YWHAB YY1AP1 ZAP70 ZBED4 ZBED8 ZBTB1 ZBTB16 ZBTB17 ZBTB18 ZBTB22 ZBTB32 ZBTB39 ZC2HC1A ZC2HC1C ZC3H11A ZC3H15 ZC4H2 ZCCHC4 ZCWPW1 ZDHHC18 ZDHHC24 ZDHHC4 ZDHHC6 ZDHHC7 ZEB2 ZFHX3 ZFP2 ZFP37 ZFPL1 ZFPM2 ZFR2 ZFYVE26 ZKSCAN8 ZMPSTE24 ZMYM1 ZMYM4 ZMYND8 ZNF124 ZNF134 ZNF136 ZNF14 ZNF146 ZNF154 ZNF165 ZNF174 ZNF185 ZNF207 ZNF232 ZNF234 ZNF235 ZNF239 ZNF282 ZNF329 ZNF33B ZNF34 ZNF343 ZNF391 ZNF415 ZNF432 ZNF440 ZNF442 ZNF446 ZNF460 ZNF467 ZNF473 ZNF484 ZNF506 ZNF544 ZNF646 ZNF667 ZNF675 ZNF711 ZNF75D ZNF804A ZNF93 ZNRD2 ZPR1 ZSCAN18 ZSWIM8 ZWILCH ZWINT
